Paper: PMC8322435
Gene lists read by software from the paper's tables and supplementary files (Rummagene). Names were converted to human gene symbols, whatever the organism studied; row order is not kept.

Column: mmc2.xlsx-Rho_for_molecules_with_n_17-Molecule_ID
Caption: Multimedia component 2
Genes (549): DDI2, GMPR, CLTC, PGD, GRHPR, HDGF, FLOT1, PSMA4, NAP1L4, FGB, APOC1, TLN1, EIF4A2, HMBS, PFKL, AGO2, FN3K, PAFAH1B3, COPS2, GPI, EPB41, WNK1, RUVBL1, FLOT2, ALB, RFESD, OLA1, GLRX3, YWHAE, PSMB5, EIF2S2, ABHD14B, PSMA7, FSCN1, RALA, TALDO1, ABCB6, NIF3L1, KRAS, A1BG, HUWE1, IPO5, ITIH2, ISG20, RPIA, MTHFD1, STX7, CUL3, TF, ITIH4, CCT7, ATP2B4, CBR1, APOB, H4C1, HNRNPA3, PSME1, RAP1A, ATP6V1B2, RANGAP1, CAPZA2, ITGB2, SH3BGRL, MPO, DDB1, DCTN2, PGK1, CCT5, YWHAQ, H1-5, GABARAPL2, EPB42, NUDCD2, INPP5D, CARHSP1, RDX, GPX4, SERPINA1, LTA4H, FDPS, CTPS1, PIP4K2A, YARS1, HBD, ABCC4, CUL2, AP2B1, GC, VTN, ESD, PIEZO1, ABCG2, PLG, PSMA6, TXNL1, ADD2, ACTR1A, DNAJB2, PSMB6, GPS1, PSMA5, RAB35, PSMD4, KPNA1, GAPVD1, TKFC, S100A6, TBCA, KPNB1, PSMD10, LZIC, PSMB3, BLMH, ALDH16A1, PSMA3, SRI, SLC2A1, PSMB2, HINT1, PSMC2, THG1L, UBE2M, PKM, PKLR, GNB1, HSP90AB1, NIT1, HBA1, PPP2R1B, PCMT1, ITGAM, AP2M1, EHBP1L1, RILP, ARHGDIB, VIM, HPX, BPGM, PAICS, PSMC4, SORD, LANCL1, BLVRB, AHCY, PPP6R1, PRKCSH, TMSB4X, PPP1R7, ACSL6, MTPN, ATP1A1, ADK, YWHAG, ALAD, GFUS, TMOD1, CDC42, DNM2, CFB, PSMC6, C2CD2L, AHSG, GNAS, A2M, SLC4A1, APOA4, CFL1, PA2G4, DNAJB1, ANK1, MAPRE1, SEC14L4, PGP, RAB6B, RAB5C, XPO1, HSPA8, CAB39, GSS, MMP9, PSMC1, ACSL4, MPP1, DPP3, G6PD, YWHAH, PNPLA6, PYCR3, PICALM, LMNB1, PFAS, TMX1, PRDX2, PSMD2, CLNS1A, RNF123, GSN, CRLF3, EIF2S1, NME1, SERPINC1, WIPI2, KRT10, PITHD1, ADD1, C1QC, CUL4A, C3, HNRNPK, KNG1, NAE1, ANXA7, P4HB, PFN1, FERMT3, ATP7A, MYH9, DCXR, PARK7, HSD17B12, TBCEL, C4BPA, PSMD12, DNAJA4, WDR1, PRPS1, MAP2K3, SEMA7A, ATP6V1A, DCUN1D1, CAND1, EIF5, UBE2V1, GNAI3, ELANE, HSP90B1, CAPZA1, YWHAB, TSN, LGALS3, DARS1, PSMB7, TSC22D4, RAB21, YOD1, NANS, CMBL, GPX1, GNB2, SNAP23, COASY, PSMF1, UCHL3, SPTA1, GANAB, PLIN3, PSMD5, NMNAT3, NAPRT, ITGB3, IDE, STIP1, PPBP, NSFL1C, COPS4, MPST, MSN, CPT1A, FBXO7, MCTS1, CYRIB, SOD1, LHPP, SEC14L2, ARPC2, DNPEP, GSR, PSMD6, EIF3J, CAT, ANP32A, GSTO1, PSMD13, ARHGDIA, CFHR1, PPIL3, THBS1, GLOD4, FLNA, SVIP, MAP2K2, PSMD9, STOM, PSMD11, CP, ALDOA, MDH1, BSG, ABCC1, ENO1, FGA, PDIA3, TNS1, HSPD1, PEBP1, NSF, ENO2, HEBP1, UBE2K, ASAP1, ATP5F1A, PRPSAP2, PAFAH1B2, SMIM1, CCT6A, UBE2O, ATP2B1, FN3KRP, APOH, ITIH1, PSMC3, SLC40A1, COPS7B, XPO7, CTSG, DBNL, PDXP, DHX9, S100A4, TPI1, ATP6V1E1, FKBP4, RAB8A, CARS1, EIF6, PITPNB, CYBRD1, OTUB1, APOA1, DMTN, PPME1, GGCT, CYB5A, HMGB2, TAGLN2, STXBP3, BASP1, UBAC1, FGG, SLC16A1, ATP5F1B, CAPZB, ATL3, TCP1, SEC22B, RP2, CHMP4A, PSMD1, CCS, GNAQ, RANBP1, KRT1, PGM2L1, GAPDH, HBQ1, TBC1D24, CD58, PSMB1, ARG1, CC2D1A, CARM1, LDHB, CD5L, PSMA2, SELENBP1, USP15, EIF4B, FH, GLIPR2, SNCA, CAST, GOT1, PTPN11, CA3, PACSIN2, CCT8, DIAPH1, ATIC, LXN, USP14, CCT3, SERPIND1, BROX, PGM2, HBB, EIF4A1, CLU, CLIC1, COPS3, CNP, CMPK1, AKAP19, S100A9, DAAM1, IST1, SPTB, WARS1, PTBP1, ZYX, PRKAR1A, HSPA4, TKT, ALDH1A1, UBE2L3, CCT4, HSPA5, ALDH9A1, GNA13, PDCD6IP, PPIB, TXNDC5, HNRNPH1, IPO7, CD59, ERMAP, HSPA1A, PPP2R1A, PPIA, HBG1, HPRT1, EHD1, TTLL12, UBA1, SH3BGRL3, CFH, ADD3, ANKFY1, COPS6, ACAT2, RAN, ANXA1, CAPNS1, ACLY, CAPN1, ACSL3, TUBA4A, PHPT1, AGFG1, ABCE1, GCLC, EEF2, TPM1, RUVBL2, UBR4, ACHE, WDR91, AK1, PEF1, PGLS, ACP1, TRIM21, MYL4, GSTP1, KEL, REEP5, STX4, USP9X, RGS10, FABP5, APOA2, RIC8A, TAOK3, PRDX1, FASN, CCT2, AMPD3, BCAM, ENDOD1, SGTA, CALR, VASP, LTF, DNAJB4, USP5, HAGH, MAPK1, YWHAZ, RAD23A, ITGA2B, CSNK1A1, SKP1, FKBP3, NAPA, GCLM, CA2, CA1, CDK2, EZR, PAFAH1B1, TGM2, AP2A1, PSMC5, C9orf40, GDI2, PSMA1, IPO9, LRRC57, APEH, TPP2, HBZ, PSMD3, RNH1, RTN4, PNP, PSMD7, CANX, UGP2, SLC14A1, CAP1, CHORDC1, CSE1L, PFKM, CUL1, HNRNPA1, PSME2, FAM114A2, RAB18, H1-2, OXSR1, CYB5R3, BLVRA, TXN, FN1, COPS5, HSP90AA1, SACM1L, C1QB, CFP, UROS, VCP, ARHGAP1, PPM1A, CD44, LDHA, FAH, LASP1, S100A8, EIF1AX, PRDX6

Column: mmc2.xlsx-Rho_full_data_set-Molecule_ID
Caption: Multimedia component 2
Genes (814): SRI, VAMP8, FN1, GLIPR2, UBE2L3, MAPRE1, GET3, HBS1L, EIF4E, HSPB1, HSD17B12, RSU1, LZIC, ATG3, TLN1, RILP, PFKL, LPIN2, TPM1, HINT1, GBE1, ZC3HAV1L, DCXR, SELENBP1, SERPING1, GYPA, SERPINA3, SAA4, ACTN1, RNPEP, HEBP1, PRDX2, TKT, CORO1A, KCNN4, LIMS1, PSMB3, BSG, PRKCSH, WDR81, RDX, KEL, TF, PCMT1, PSMC6, GRHPR, OSBP2, CA1, EZR, STMN1, HPRT1, OTUB1, TSC22D4, SCFD1, STK24, GCLC, DIAPH1, GNAI3, ABCB6, HUWE1, CNP, CCT5, GNAQ, ADD2, BMP2K, VPS13C, HSPA8, DAAM1, WDFY1, ASAP1, NSFL1C, VAC14, UBE2M, PITPNB, FBXO7, KPNA1, PTMA, LRRC57, PEPD, APOL1, FGA, CLNS1A, DNAJB1, EIF4B, PPIL3, BAG6, RANGAP1, YWHAZ, ETF1, GP5, PSMD6, ATP6V1E1, ACSL6, PSMD9, YWHAQ, ATP5F1B, APOH, PSMA5, S100A8, CFP, RAD23A, AFM, HBA1, HMBS, CUL1, ALB, TRIM21, PRKAR1A, HDGF, MPP7, RAB14, ANP32A, MYH9, GRK6, LYZ, DCUN1D1, ACP1, ABCC1, ALDH1A1, ABCG2, PRPSAP2, HBD, BID, OXSR1, TMEM63B, EEF1D, PSMD3, SLC40A1, UGP2, STIP1, S100A4, SEC14L4, CA2, MDH1, ABCC5, PSMA7, RAB1A, TTR, ATP2B1, EIF6, MAP2K3, GAPDH, WIPI2, EIF4G1, PSMD5, UBE2I, LTA4H, ENDOD1, MDH2, USP14, RABGGTB, PSMA3, SNX2, RAB6B, RUVBL2, DBNL, ICAM4, CC2D1A, CSE1L, KRT9, RFESD, EMD, HSP90AB1, RAB35, F13A1, RAN, PTGES3, IGFALS, TMOD1, AGFG1, GMPS, PSMC1, APOA4, HRG, CAPNS1, PRTN3, GLRX3, MTHFD1, PITPNA, PLPBP, IPO5, MMRN1, HNRNPD, HPX, PHPT1, RTN3, H1-0, SH3BGRL, DNAJA4, EHD1, BPI, AMBP, CAPZB, HBM, GABARAPL2, PRG2, C3, ACTR3, PSMD12, ATL3, PTPN11, EEF1G, ABCC4, PAFAH1B2, EIF4A1, PEF1, CAT, HNRNPA1, VTN, DNPEP, EHBP1L1, SRXN1, ADK, UGGT1, RAB18, NAPRT, PGM2, RPS18, EEF2, ATP7A, NANS, RAB5C, VASP, HSP90B1, ISG15, TPI1, PGLS, ARG1, ADPRS, PEBP1, UBE2V1, AHSG, AKAP19, H1-2, CAPN1, INPP5D, NBAS, CIB1, TXNDC17, CD58, PLSCR1, GPI, CAST, PA2G4, KRT10, SHMT1, PSME2, CCT6A, TPP2, MYH10, YOD1, PPME1, CBR1, F2, CAPZA1, GPS1, COPS3, PSME1, RP2, MARK3, RAB8B, NSF, GNA13, ARPC2, RNF123, BCAM, ALDH16A1, NUDCD2, SH3GLB2, ENO1, EIF2S2, PPIA, KRT2, FKBP4, MMP9, ITGB3, FGB, VAPA, DNAJB4, QDPR, ABCE1, TBC1D24, CTPS1, NAPA, EPS15, AMPD3, COPS7B, CRLF3, AK1, AP2M1, TXN, ITGA2B, PPP6R1, MYO18A, TALDO1, CCT2, RNH1, HDDC2, GALT, ITGAM, CCT8, HEBP2, PRDX6, BLMH, ACSL3, SLC4A1, CYB5A, CD2AP, PROS1, SMIM1, C5, ILK, PI4K2A, CD47, GMPR, XK, FLOT1, XPO7, BPGM, SERPINF1, HSPA1A, GPX4, XPO1, IDE, OARD1, TAOK3, LMNB1, APOA2, PRPS1, RARRES2, EPB41L2, BNIP1, DARS1, RAB27B, CARM1, PPP5C, FSCN1, ADD1, CTPS2, STX11, USP7, EPB42, IGBP1, C1QC, PACSIN2, RALA, PLIN3, THG1L, PGP, S100A12, ANXA1, SEMA7A, A1BG, CDC42, ATP5F1A, KRAS, CIAPIN1, DDB1, ACO1, CMPK1, PPIB, PFN1, SORD, UBA3, PSMB7, RDH11, SERPINC1, DMTN, GGCT, CFB, RALB, ART4, SACM1L, PSMD10, RAB6A, CFI, DCTN4, TSN, TTLL12, ESYT2, PSMA1, FAS, PIP4K2A, A2M, AHCY, TXNDC5, CAMP, PPP2R1B, RIC8A, STX4, PFDN1, PURA, ARHGDIA, CCS, ATP6V1A, OLFM4, CAD, AP2A1, PDXP, ANXA7, CUL2, HSPD1, CPT1A, PPP2R1A, ACTR2, PTRHD1, PPBP, PSMC4, UCHL3, NAE1, BLVRA, CPNE1, DAZAP1, KPNB1, G6PD, RAB7A, CCT4, ITIH4, SEC22B, MPP1, AP2B1, FASN, FERMT3, PON1, PCBD2, GUK1, CUL3, CHMP4A, YARS1, UROS, ALDOA, ATP2A3, PSMA4, CFH, MAP2K1, PSMC3, PSMC5, PLG, IST1, NMNAT3, MTAP, GNB2, USP15, CCT3, CA3, GNAI2, SKP1, CDK2, MRI1, COPS5, DNAJB2, RAP1A, TMT1A, LANCL2, CTSG, CLIC1, USP24, PSMC2, BASP1, KIF5B, CLTB, CAP1, ITGB2, EIF4A2, KPNA4, AKR7A2, NCKAP1L, ATP6V1F, PIN1, CMBL, SEC14L2, DYSF, GPX1, AGO2, UBR4, CAND1, HBB, SLC30A1, GSS, ATP6V0D1, ITIH1, NAMPT, ARIH2, YWHAE, NAA50, FGG, ANKRD28, ERMAP, BROX, CUL4A, PARK7, PFAS, APOB, APRT, FLNA, TARS1, ACLY, TBCA, SNAP29, ARHGDIB, CP, PSMD2, GTPBP1, OLA1, HSP90AA1, SNAP23, UROD, CYB5R3, ARPC1B, CDC37, SH3BGRL2, GLOD4, GSTM3, EIF1AX, THOP1, CPPED1, NCEH1, FLOT2, ARHGAP1, ATG7, METAP2, P4HB, DENR, VAT1, PDCD6IP, FDPS, ACHE, TMSB4X, CFHR1, LHPP, FAM114A2, CHMP6, REEP5, DPP3, CLU, CSTB, C4BPA, CHMP2A, UBAC1, GANAB, DERA, TCP1, CSRP1, PPP1R7, ANK1, PSMD7, PZP, MNDA, HSPA5, TXNL1, ACSL4, DHX9, GNB1, MYL4, KCMF1, GC, FAF1, STXBP3, NAP1L4, PPP6R3, ADISSP, IPO7, PYCR3, IDH2, SVIP, TUBA4A, CARS1, FN3KRP, H4C1, GCLM, PDZK1IP1, LTF, HSPA4, KNG1, RBM8A, APEH, NME1, DTYMK, AIDA, PGM2L1, PPM1A, HNRNPK, RHOG, ANKFY1, CALR, RUVBL1, DCAF11, JCHAIN, MPO, MPST, CCT7, FN3K, SGTA, PDIA3, GP9, CSNK1A1, PSMF1, SOD1, TATDN1, DNAJC13, USP9X, SLC2A1, TNPO1, PPA1, H1-5, UBA1, HLA-B, CARHSP1, PSMD13, GMPR2, VCP, SERPINF2, RTCA, SYNCRIP, PAFAH1B1, GP1BA, MAPK1, ATP6V1B2, CD59, PKM, VIM, HNRNPA3, GOT1, ACTR1A, USP5, NIT1, LGALS3, VTA1, CAPZA2, PTBP1, VCL, CYBRD1, HBG1, MAP2K2, ZYX, MVD, COPS8, GSTT1, SERPIND1, PIEZO1, TAGLN2, PRDX1, PRMT5, ELOB, COPS6, HAGH, CHORDC1, PSMB1, IPO9, DCTN2, LDHA, PAICS, ADD3, GNPDA1, AKR1A1, CRYZ, USO1, ENOSF1, MSN, APOA1, CD5L, RAB21, S100A9, GDI2, PFKM, ALDH9A1, GNAS, SNCA, EPB41, C1QB, NIF3L1, ALAD, PPCS, MTPN, MCTS1, HNRNPH1, LDHB, ISG20, TMX1, ABHD14B, CHMP4B, THBS1, PREP, TUFM, CAB39, WDR91, PPP2R5D, LXN, COPS4, EIF2S1, GSR, ESYT1, LAP3, PSMB6, DNAJC9, PAFAH1B3, HBZ, BLVRB, SPTB, RTN4, LANCL1, PNPLA6, UCHL5, RAB3GAP1, LASP1, GDI1, RGS10, YWHAB, ERP29, SERPINA1, ENO2, WDR77, LRG1, AHSP, SLC16A1, YKT6, STRADB, FAH, PSMB5, PRPSAP1, HBQ1, ATP6V1H, TRIM58, FABP5, PSMD4, ATP6V1D, TNS1, ACAT2, IDH1, TPM4, WNK1, PRPS2, HMGB2, FH, SERPINB1, CFL1, RANBP1, DDI2, PSMB2, CLTC, ANXA3, STOM, PSMA6, PARVB, LCN2, CD44, YWHAG, DNM2, PGD, PICALM, SH3BGRL3, GSTP1, GMPPB, RAB8A, S100A6, CANX, TKFC, VPS13A, RPIA, NUTF2, ASL, GAPVD1, GMPPA, PPP6C, UBE2K, ATP2B4, FKBP3, ITIH2, KRT1, C9orf40, TUBB1, KLKB1, CYBB, IPO11, ATP1A1, PGK1, PSMA2, PITHD1, LMAN2, UBE2O, F5, YWHAH, TBCEL, C2CD2L, APOC1, EIF3J, SLC14A1, GSN, EIF5, ELOC, PSMD11, SPTA1, PKLR, COPS7A, STX7, GSTO1, C9, ESD, PSMB4, CYRIB, TGM2, WDR1, PNP, PHB1, WARS1, APOD, ATIC, SNX5, YBX1, GFUS, PSMD1, ELANE, COPS2, COASY

Column: mmc2.xlsx-n_for_rho_determination-Molecule_ID
Caption: Multimedia component 2
Genes (1122): MYH10, OARD1, NAE1, S100A4, SKIC2, TPM4, MAPRE1, NAP1L4, ASL, HSP90B1, ABRACL, WDR77, S100A12, HGH1, RAB21, ERBIN, SMC2, GP5, RPL8, GNB2, KRT2, RAB8A, C4BPB, FKBP3, CALD1, HECTD4, LCP1, PAICS, TLN1, CAPZA2, ISG20, RAP1B, GAPVD1, ATL3, SEC14L4, USP47, MMP8, ABHD14B, DCAF6, PRDX1, CHMP4B, YBX1, TPM1, PDIA3, CBR1, SLC43A2, EPRS1, CARS1, ERMAP, PROS1, S100A6, SPTBN1, ACTR2, PDCD5, IDH1, CYB5R3, UBFD1, THOP1, RPS18, AHSP, PCMT1, SPTB, PGD, PFDN1, IDE, MDH1, PDXP, NT5C, CA2, ARPC3, S100A11, TRIM22, SSB, NAXD, RPS6KA3, CUL1, PI4K2A, MCTS1, MMP9, VAPA, SHMT1, SAA4, EPB42, USP14, VPS13C, ZZEF1, ITIH1, UBE2M, ADD1, IPO5, GRHPR, MNDA, MPO, PRPS2, ATG7, FGG, GSR, ANXA5, ATP7A, CLINT1, VASP, BCAM, DCUN1D1, GSTT1, SETDB1, CP, ACTN1, MTAP, EEF2, CD2AP, COASY, HNRNPD, PGLYRP2, NUP214, MPST, PSMD3, PSMC4, IPO9, GRIK5, GPS1, TPM2, NUDCD2, TTR, CZIB, CCT2, PSMF1, OXSR1, CD58, COPS3, PSMA1, RNF123, ADPRS, APRT, CLU, GABARAPL2, CKAP5, TPI1, PAFAH1B3, CMPK1, ACHE, RAB35, RANGAP1, RP2, MIF, RUVBL1, CYBRD1, EPS15, LRRC20, GPX4, IDH2, PSMD5, PGK1, EIF3J, YWHAQ, OPTN, GSS, CA3, CDC42BPB, PHPT1, PDE4DIP, FHIT, SNX5, PPP2R5D, FAF1, FLOT2, PPIA, RAB7A, ZC3HAV1, TMED9, SH3BGRL2, HSD17B12, LDHB, ATG3, ATP6V1D, PADI4, AK1, HPX, ARHGDIB, UBA1, HSPA4, ACTG1, CLTB, GNG2, PSMB7, ACLY, TUFM, MARK3, MAT2A, AIDA, KRAS, C6, SMC3, FSCN1, NACA, PTRHD1, DNM2, BID, ALDH16A1, RAD23B, GNB1, NMNAT3, PPM1B, DIAPH1, RPS2, ENO2, RAB14, DNAJC5, TOGARAM2, GCA, TATDN1, TNPO1, VCP, EHBP1L1, STX2, APOL1, CFI, CFP, PSME2, OTUB1, HEBP1, ATP6V1E1, RIC8A, ATP6V1G1, ATP5F1A, YARS1, MTPN, RPL3, PSMD10, MLST8, GNAS, CCL14, DCXR, DPP3, VPS35, SACM1L, PLAA, ABCB6, DBNL, MPP7, STK24, ITGB2, ASPSCR1, CA1, GCLM, EVI5L, RAB6B, EZR, TMT1A, CIAPIN1, VIM, MRPL44, PRMT5, PSME1, STX4, TXNL1, UFC1, GLRX3, KPNA4, FABP5, CFB, ALAD, HBQ1, LPIN2, HAGH, EPB41, STOM, GMPR2, HSPA8, GPI, ABCE1, PIEZO1, TXNDC5, AARS1, AP2A2, AKAP9, STRADB, ACO1, AKNA, ATP5F1B, ATP6V1H, NANS, UBAC1, APOA1, COPS5, SERPINA3, PSMD13, GAPDH, LRG1, PRDX3, XG, SLC14A1, KPNB1, CCT3, ZC3HAV1L, SMC4, BPI, ARRB1, TRIM58, QNG1, SHPK, CFHR2, NBAS, CUL5, GLOD4, H1-0, FAM114A2, MYL4, VAT1, FCN1, NPLOC4, PNPLA6, PTGES3, AP2A1, DDI2, RAB3GAP1, HBG1, DYSF, PPCDC, RTN4, PFDN5, NCKAP1L, PDIA6, TUBB1, CDK2, PPP2R1A, SPTA1, SNF8, MAPK1, LMAN2, PRKCSH, YWHAZ, RPL30, PPP1R7, ADD3, GP1BA, TCP1, FLNA, MSN, SERPING1, HSPB1, XPO4, GFUS, DMTN, PTGS1, BMP2K, SOD1, TPM3, BRCC3, INPP5D, KRT10, CIB1, TMOD1, SNAP29, GSTM3, PGM2L1, C9, SUMO1, KCMF1, CFAP58, IST1, STXBP3, ACSL4, AHSG, UROS, CNDP2, PPP6C, LAP3, MYO18A, PRPSAP2, FAN1, BCAP31, TSN, RTCA, APOA2, UROD, PNMA8A, HNRNPA2B1, GSTP1, ARPC1B, PYCR3, KLKB1, HDDC2, ERP29, BLVRB, ARIH2, ARF6, H1-5, SEMA5A, CCDC158, G6PD, CD5L, GNAI2, TMSB4X, WDFY1, SCYL1, CRK, PEF1, SEC22B, PREP, SH3GLB2, PSMA2, AP2S1, CCT6A, ME2, PFN1, NPM1, KCNB1, ARG1, SLC29A1, CHMP6, SLC12A6, KRT9, PSMB6, HINT1, PIN1, IPO11, UBA3, SNCA, RILP, RDX, GYPA, LZIC, PSMD11, C2CD2L, TPP2, ADISSP, CRYZ, GRK6, NAP1L1, MRI1, AFM, KRT1, CCS, ATXN3, PARK7, RDH11, PSMA6, RAB5C, ICAM4, PPIB, WARS1, BRSK1, G3BP1, GDI1, ITIH4, H1-10, RARRES2, PON1, GLRX, C1QA, FBXO7, DDX17, PHB2, HEBP2, GABARAP, HDGF, TARS1, ESYT1, CMBL, PTPN11, PTMA, TECTA, RAB27B, VPS25, CIAO1, DHX9, CTPS1, HDDC3, CNRIP1, VTA1, GET3, CFD, RRM1, SMIM1, PSMD7, DCTN4, HUWE1, BASP1, FGB, GP9, HP1BP3, ARHGAP1, FN1, RUVBL2, CLEC3B, ACSL3, DNAJB2, MYO18B, PFKP, SERPINF2, HNRNPH3, COPS2, AP2M1, HIVEP3, EPB41L2, EHD1, YWHAE, RELL1, A2M, CSRP1, ITGA2B, NADSYN1, DUSP23, LMAN1, RALB, ATP6V1A, UGP2, YWHAH, HSPD1, THBS1, RPL13, XK, LMNB2, LDHA, HSP90AA1, APOA4, PSMB5, TMCC2, CTPS2, THG1L, LTF, CAP1, TTLL12, BNIP1, PPP2R1B, PCBP1, GLIPR2, BPGM, SND1, GNG5, ESD, AKAP17A, PGLS, WNK1, EIF3B, CLIC1, GNAI3, ALDOA, HLA-B, C1S, C5, APOD, SRC, HSP90AB1, GGCT, COPS7A, AGFG1, PITHD1, HADHB, TNS1, CAND1, HBZ, DAZAP1, MAP2K3, BROX, DCTN3, MVD, GTPBP1, UBA5, MMRN1, UBXN1, CD44, HSPA5, EIF2S2, TMBIM1, SCFD2, GPX1, SERPINC1, APOH, EML2, H4C1, TXNDC17, RPLP2, NAA50, ANK1, ZW10, PSMB1, GC, QRICH2, LMNB1, DPCD, APOB, MICALL2, PARVB, DNAJB11, PPCS, NPEPL1, RAB1A, AKR1A1, MBOAT2, CSE1L, STX11, ATP11C, CAPZB, SRI, METAP2, BSG, ATIC, KNG1, LYZ, ATP6V0D1, EPN1, YWHAG, NIF3L1, LGALS3, PSMD6, SLC16A1, PPP6R3, F13A1, MED20, ECHDC1, PFKL, GMPR, ACP1, VCL, ABCG2, SELENOO, MCM10, PICALM, ASAP1, RETN, PKM, DNPEP, HNRNPK, CUL3, SPAG17, CAVIN2, CD38, RALA, CAST, OSBPL8, EIF2S1, NIT1, CDC42, EIF1AX, GNA13, FANCA, RGS10, FN3KRP, NAPRT, BPNT1, ESYT2, YBX3, ROCK2, ENOSF1, COPS4, MAP2K1, CYB5A, PSMC3, PA2G4, VAPB, MYL3, TMEM63B, GMPPB, PGP, DLG1, PPIL1, CORO1A, ITGAM, SERPINF1, SYNCRIP, ACOT7, FAM234A, PSMA4, AKAP19, S100A9, AMPD3, GNAQ, PSMD2, STX7, TF, GSN, OSBP2, PLSCR4, PRDX2, SNX2, UCHL3, PSMD12, TTN, APOL3, YWHAB, ANKFY1, S100A8, UBR4, NUTF2, PPIL3, ENDOD1, WDR91, CCNDBP1, EEF1G, DARS1, RPL7, DCTN5, C1QC, HNRNPA3, ABCC5, CAB39, SIAE, C1QB, UBE2I, A1BG, RPL6, ATP6V1F, HBB, PSMB4, PIP4K2B, STMN2, CAPNS1, C7, APEH, CARM1, APEX1, DENR, DERA, TAGLN2, RAD23A, CC2D1A, NSF, P4HB, YKT6, ELOB, TBCA, SH3BGRL, RABGGTA, AHCY, RPS13, INPP5F, RSU1, FMN1, REEP5, TBCEL, GSTO1, XPO7, PDIA4, CPNE1, PNPO, FKBP15, RAN, PPBP, USO1, ZNF33A, ARHGDIA, PTPRC, THEM6, PRKAG2, DIP2B, RAB8B, APOC3, SLC4A1, RAB18, IGBP1, SUGT1, EMD, PSMC6, ATL2, ITIH2, PSMB8, LRRC57, GOT1, TGM2, COPS7B, EIF5, GDI2, DNAJA4, PRPSAP1, TSG101, GUK1, PURA, NME1, GPR142, ALDH9A1, C4BPA, PPM1A, PDCD6IP, CPT1A, IPO7, SLK, MINPP1, NAPA, ACTR3, KEL, SLC2A1, UBE2L3, FGA, RPS14, PSMD4, TAP1, FKBP4, GNL1, S100P, DNAJB1, MAP2K2, YOD1, HNRNPH1, RTN3, ABHD16A, SKP1, MLYCD, PSMD9, ELANE, F11R, PPA1, GBE1, DNAJC13, PSMC5, RIDA, PKLR, SNAP23, SLC30A1, CCT8, PGM2, WDR81, ATP6V0A1, LIG1, OLA1, EIF4A1, EEF1D, UGGT1, USP5, SERPIND1, TUBA4A, QDPR, SORD, UBE2V1, PEPD, UCHL5, CARHSP1, HBE1, MINDY3, HSPA1L, PCBD2, LANCL1, ATP5F1D, LTA4H, APIP, DCTN2, AGO2, HGS, GALT, MAP3K5, TXN, APOBR, CLNS1A, PACSIN2, RFESD, PSAT1, PZP, DSG1, PSMD1, CYRIB, CLTA, WDR1, IGFALS, WIPI2, PRDX6, PRKAR1A, RAC2, USP15, PLSCR1, FASN, GCLC, LCN2, COPS8, RNH1, GSTK1, PNP, AMBP, GNB4, NAALADL1, RAB10, CCT4, RAB6A, DHRS7B, LTBP1, CAD, CUL2, TBC1D24, CSTB, STMN1, DNAJB4, DTYMK, PAFAH1B1, SLC12A7, SFN, ATP2B1, LHPP, USP24, CYBB, SNX15, CAPN1, COPS6, CHMP4A, CWC27, CD59, PPL, DNAJC9, RBMX, ANXA7, AASDHPPT, VAMP8, PPP6R1, NR2C2AP, AP1M1, PSMC2, EIF6, EHD3, NSFL1C, HARS1, JCHAIN, HBG2, CALR, CAT, ACAT2, EEFSEC, VPS13A, RPN1, PSMA3, F12, FAH, FGD4, BAG6, FN3K, KIF5B, ETF1, PDZK1IP1, VAC14, RPIA, HRG, RHOG, PAFAH1B2, ILK, PITPNA, ITGB3, UBE2K, HSPH1, SH3BGRL3, CNP, AP2B1, EIF4B, PTBP1, RAP1A, CUL4A, TAOK3, SELENBP1, C9orf40, ATP2B4, CHMP2A, IMMT, HBS1L, UBE2O, PPM1F, MYH9, RAB2A, PIP4K2A, DAAM1, SCCPDH, HBM, CFHR1, ANXA3, CANX, ANXA1, PRG2, CD99, DCAF11, GANAB, BIN2, PDAP1, CDV3, PLP2, ISG15, PRRC1, FDPS, FLOT1, USP9X, CCT5, DDB1, PSMB3, PSMA7, HMBS, NUDCD1, EIF4A2, ATP6V1B2, HSPA1A, CSNK1A1, CRLF3, OLFM4, AKR7A2, HADHA, STIM1, PRPS1, GOLGA7, TMC6, ACTBL2, DES, UBE2V2, MTHFD1, FERMT3, CFH, PPP5C, CLTC, NPL, RBM8A, HNRNPA1, CCDC124, PITPNB, HMGN1, SFT2D2, HBD, CHORDC1, RNPEP, NCEH1, PPME1, CDC37, CPPED1, AQP1, C3, KCNN4, ENO1, ADK, SVIP, ABCC1, CAMP, CR1, PEBP1, RPS20, ZYX, DNAJA2, H1-2, PHB1, LASP1, CCT7, TKFC, TSC22D4, CFL1, PIN4, ACTR1A, HSD17B3, RABGGTB, PLG, PSMA5, METTL26, SLC40A1, MPP1, GMPS, SGTA, ALB, CCDC90B, ANP32A, GMPPA, FH, HBA2, CPNE3, PSMD8, PFKM, HPRT1, VTN, MDH2, NAMPT, SEMA7A, TKT, SYK, ACSL6, TRIM21, ART4, PCNP, SERPINB1, RPL28, RPS3, BLMH, ASTE1, ABCC4, XPO1, TMX1, F5, HBA1, LANCL2, GNPDA1, SERPINA1, AP1B1, C1R, EIF4G1, ARPC2, PFAS, FAS, CAPZA1, LIMS1, ATP1A1, LXN, CTSG, ARF5, ATP2A3, ADD2, EIF4E, USP7, DPP9, PLPBP, TMED10, PRTN3, STIP1, ANKRD28, TGFBRAP1, AFDN, PSMB2, BLVRA, EIF4A3, TALDO1, ELOC, SEC14L2, PSMC1, RANBP1, F2, NAPG, SCFD1, CD47, APOC1, KPNA1, PLIN3, GLO1, PDLIM1, HMGB2, SRXN1, ALDH1A1

Column: mmc4.xlsx-GO_Term_Sets-Protein
Caption: Multimedia component 4
Genes (9): OXSR1, FASN, PARK7, CAT, COASY, LZIC, GPX4, COPS3, CA2

Column: mmc4.xlsx-Herit_AntiCorr_Day_14-RANGAP1
Caption: Multimedia component 4
Genes (27): COPS3, ACAT2, WNK1, EIF4A1, CA1, PSMA2, LZIC, IPO5, CRLF3, CA2, MDH1, CAT, ADSL, YWHAQ, GPX4, CD59, UBE2O, GLRX3, PARK7, GAPVD1, LASP1, FASN, COASY, DNM2, ESD, OXSR1, CFL1

Column: mmc4.xlsx-All_Heritable_Proteins-RANGAP1
Caption: Multimedia component 4
Genes (347): CAP1, DIAPH1, RAB8A, NAPRT, LDHB, C3, HPRT1, ATP2B4, HSP90AB1, PRDX1, FLNA, GAPDH, GNB2, PARK7, PFN1, PSMD12, PSMC6, H4C1, GSN, SEC14L4, CA1, GANAB, PFKL, TXN, AGO2, KEL, NAP1L4, PAICS, G6PD, PSMC1, SLC16A1, TPP2, ACSL6, TMSB4X, PSMD2, GSR, PSMD3, FLOT1, LTA4H, A2M, PSMA6, EZR, HSPA1A, CA3, THBS1, PITPNB, CNP, EIF3J, ATL3, SLC4A1, FN3KRP, SLC2A1, APOC1, RNF123, KRT1, ALB, ADK, PSMB7, FSCN1, RAN, CAPN1, WNK1, EPB41, CPT1A, LASP1, HSP90AA1, CAPNS1, HBG1, RDX, GCLC, ENO1, UBE2O, PDCD6IP, STOM, USP14, ABCB6, HDGF, NAE1, CCT2, P4HB, NSFL1C, EIF4A1, PSMD1, HNRNPK, KPNB1, CFL1, STX4, PFAS, VIM, PURA, CCT4, FGA, APOA2, BPGM, PGM2, NSF, MYH9, KRT10, HEBP1, PCMT1, CCT3, PGK1, RUVBL1, GAPVD1, ITGA2B, RAB21, EPB42, ARHGDIA, EIF2S1, ATP2B1, SNAP23, PRDX6, PGD, GNAI3, CARHSP1, ITGB3, CA2, FGG, AP2A1, CD59, RUVBL2, YWHAB, LDHA, UBR4, APOA1, UBA1, PSME1, ERMAP, PGM2L1, CCT7, PSME2, IPO7, MPP1, PSMB6, HAGH, HSD17B12, UBE2M, NUDCD2, UROS, CAPZB, PSMC2, PRPS1, CAND1, COPS4, PSMA4, RAD23A, PIEZO1, GLIPR2, CMPK1, YWHAH, MTHFD1, SEMA7A, CHMP4A, VCP, DDI2, EHD1, SKP1, PSMD6, CCT8, AHCY, SERPINA1, TBCA, SPTB, HSPA8, USP5, UBAC1, EHBP1L1, PRDX2, YOD1, OXSR1, PSMB5, LZIC, RAP1A, NAPA, ANXA1, GNAS, GLOD4, SH3BGRL, EEF2, PKLR, STIP1, ALDH9A1, CCT5, PPBP, C4BPA, DNM2, MSN, OTUB1, TF, CUL1, COPS3, ACLY, YWHAQ, ATIC, IDE, FLOT2, PSMD9, DNAJB4, ARHGAP1, ITIH2, TNS1, USP9X, PSMB1, PA2G4, GDI2, S100A8, ALDH1A1, DARS1, CTSG, PSMC3, PSMC4, LTF, CC2D1A, DAAM1, ARG1, CAT, H1-2, COPS5, ABCC4, PRKAR1A, GPI, FGB, PSMD7, TXNL1, CFH, ITGB2, TKT, CLTC, STX7, ADSL, FN3K, USP15, DNAJB2, MDH1, S100A9, AHSG, BLVRA, NIF3L1, PPME1, IPO5, HBA1, HBD, YWHAG, UBE2L3, TMOD1, HSP90B1, KNG1, ALDH16A1, BLVRB, ACAT2, CLU, XPO7, S100A6, SACM1L, RFESD, CCS, HBB, CCT6A, CALR, COASY, APOH, PAFAH1B1, FASN, CP, CRLF3, ARHGDIB, ALDOA, AP2B1, HMGB2, S100A4, ESD, PSMA5, GMPR, PAFAH1B3, HMBS, PNP, GLRX3, ADD2, STXBP3, SORD, PPP2R1A, MTPN, KRAS, PSMD10, GPS1, PPM1A, CAST, SPTA1, ANK1, TGM2, YWHAE, SEC22B, ABCG2, BSG, RNH1, TCP1, ESYT1, ADD1, CUL2, SNCA, HSPA5, C9orf40, MPST, HSPA4, FH, TPM1, CFB, SERPINC1, CD44, MYL4, TPI1, PSMA3, ADD3, GMPR2, YWHAZ, FERMT3, XPO1, ATP7A, RALA, ATP1A1, GPX4, NME1, HNRNPA1, UCHL3, PIP4K2A, ANXA7, PSMA1, PLG, YARS1, TALDO1, A1BG, ALAD, CAPZA1, DMTN, BROX, PRKCSH, GSTO1, ATP6V1B2, DPP3, OLA1, FAM114A2, UGP2, CUL3, PSMC5, PSMA2, BCAM, PNPLA6

Column: mmc1.xlsx-Compiled_RBC_data_set-Protein_ID_or_metabolite_ID
Caption: Multimedia component 1
Genes (1125): CAPZA2, SEC14L4, PGM2L1, GPX1, FERMT3, SETDB1, PTPRC, NPEPL1, CLINT1, ATP5F1D, RAD23A, OSBPL8, PRPSAP2, G6PD, DHX9, PPIL3, SORD, BCAM, GP9, DYSF, ATP2B4, FABP5, STX2, ABCB6, C1S, GPS1, ACTN1, AP1M1, ACLY, RUVBL2, PLSCR1, RARRES2, LTBP1, PSMD8, DNAJC9, GYPA, PSMB8, PEF1, OTUB1, COPS7A, TAP1, VAMP8, TMED10, PSMC4, MYO18A, EIF4A3, STX7, AQP1, CRYZ, VASP, PDIA6, GNAS, RDX, PSMB3, UROS, EHBP1L1, APEH, ASPSCR1, SCYL1, CCT4, ARPC1B, C2CD2L, USP15, ARPC2, TARS1, ARIH2, DPP9, KCNB1, PFN1, BPNT1, LCP1, AHSG, PSMF1, STX11, PGP, TXN, HRG, ISG15, TNPO1, YWHAG, PRDX1, IMMT, NAE1, MRPL44, TRIM22, HBG1, MCTS1, PRKAG2, PNPO, PFKL, PPP6C, TMOD1, CARHSP1, LANCL1, PRKCSH, UGGT1, SRC, KPNB1, HMGB2, OSBP2, ABCC4, XG, NCKAP1L, PPCDC, ZC3HAV1L, PNPLA6, KRT9, MARK3, THBS1, DAZAP1, PRMT5, CCNDBP1, SYNCRIP, AIDA, PTMA, LIG1, H1-10, DCTN2, HSPA5, PTGS1, CCDC124, PSMB5, HBA1, PIP4K2A, UBFD1, RALA, ACSL3, CAPN1, PURA, MLST8, PCBP1, CTPS2, VIM, ALB, LAP3, PSME1, BPGM, PEPD, PPIA, VPS35, NBAS, RABGGTA, HLA-B, ATP6V1B2, PDLIM1, SACM1L, GCLM, PHB2, GPX4, ATP2A3, RPS18, ELOB, ACTR3, MBOAT2, FN3KRP, FGD4, UCHL5, ATP6V0A1, ATP6V1A, TMBIM1, CDC42BPB, ANKRD28, RAB18, SOD1, UROD, TBCA, CHORDC1, CCT7, TUBA4A, PCMT1, SEMA7A, PTPN11, ATG7, EIF4E, XPO7, ITGB3, F12, HGH1, CCT6A, COPS8, APEX1, MLYCD, CD99, KRT10, GFUS, COPS7B, PHB1, RPS6KA3, LASP1, YWHAB, ATG3, CD58, APOD, PYCR3, CAPNS1, GMPS, MICALL2, SUMO1, HBM, CFL1, VPS13C, CD47, DERA, INPP5F, PSMB6, FMN1, HNRNPK, PPIB, LDHA, F5, CCDC90B, ARPC3, SMIM1, PSMD4, NADSYN1, GET3, LGALS3, EMD, RBM8A, NME1, AGO2, SFN, SNAP23, SLC16A1, NAPG, SLC2A1, MAP2K1, BCAP31, CZIB, QNG1, C1QA, PAFAH1B1, KCNN4, ENOSF1, NR2C2AP, AHCY, CPT1A, WARS1, GTPBP1, HBQ1, CFHR2, PAICS, YOD1, SNX15, HBE1, PPP1R7, AKR1A1, RTN4, THOP1, CYBRD1, RP2, DCTN3, HDDC2, VAC14, ACTG1, FGB, FAM234A, PIN4, AP2A1, DNAJB2, IPO11, DCTN4, NCEH1, RPS3, AARS1, HBG2, PGK1, ALDH9A1, CAMP, HBA2, SNX2, SH3BGRL2, NMNAT3, ATIC, DNAJB4, APOE, HPX, EPB41, RAB27B, COPS6, GMPPA, MYH9, FKBP4, EPB41L2, ITIH1, JCHAIN, AKAP17A, CLTB, RAB8A, CAB39, SNF8, PGLYRP2, TSG101, IGBP1, CR1, ENDOD1, ALDH1A1, HSD17B3, SLC40A1, DCAF6, CNP, UFC1, SLC29A1, ABCG2, HNRNPH1, RPL13, PA2G4, GNL1, PSMC2, PDCD6IP, RAD23B, SH3GLB2, CAPZB, ERMAP, NIT1, PSMB7, ACTR1A, UBE2V1, PON1, KEL, GLRX3, RAB5C, LHPP, MTPN, PRG2, STMN2, MAP2K2, ADISSP, GAPDH, ME2, ITIH2, PSMC6, LTF, FLOT1, CTPS1, ATP5F1A, GNB1, YKT6, PDZK1IP1, PREP, CYBB, PPM1F, SCFD2, VTN, ACAT2, CORO1A, MSN, PFKM, RAB8B, C5, PCNP, ERP29, PZP, EEF1D, UBR4, CPNE3, ADD3, PDE4DIP, REEP5, HSD17B12, CAP1, ADK, CCT3, NSF, RAC2, HSP90AB1, SPTA1, TTN, USO1, CFP, YARS1, SELENBP1, YWHAZ, PIEZO1, GP1BA, TMEM63B, VPS13A, SSB, RPLP2, TMED9, GABARAPL2, GANAB, COPS3, EEF1G, ACSL6, NPLOC4, CP, EHD1, CAT, LTA4H, PSMA2, VTA1, SIAE, APOA1, HBD, IDE, EPN1, SNCA, MINDY3, STX4, TCP1, ADD1, DUSP23, SLC43A2, SERPINB1, MDH1, ACTBL2, UBA1, LMNB2, MNDA, AGFG1, LPIN2, PKLR, FHIT, MED20, DNAJB11, AKAP9, WDR1, AASDHPPT, QDPR, UBA5, SVIP, DBNL, ECHDC1, ACHE, PIN1, MMRN1, RNPEP, SERPINC1, PRPS1, ARHGAP1, EPS15, CFB, IDH2, BLVRB, DDI2, CKAP5, GGCT, HIVEP3, HSPD1, DNAJA2, CCT2, NUDCD1, PPP6R3, APOC1, KPNA1, GDI1, CCL14, TRIM58, TPM1, CSRP1, PTBP1, RAB6A, ERBIN, BID, IST1, PPIL1, PPM1B, S100A9, CAD, RAB1A, TRIM21, GNAQ, ARHGDIA, ARF5, GNPDA1, ATL2, CAST, DTYMK, GMPR, APOA4, PSMD6, SERPINA3, PSMC5, METAP2, SLC14A1, TXNL1, MAPRE1, MPP7, GNAI3, PFDN5, FBXO7, P4HB, DAAM1, RPL8, GSTP1, PPCS, USP5, TMC6, ABCC1, RBMX, ZNF33A, SNAP29, HPRT1, ATP6V1F, ATP7A, YBX1, PSMD1, PITPNA, GNAI2, IPO5, UBE2I, TKT, RELL1, ATP1A1, OLA1, TXNDC5, SEC14L2, BSG, PRDX2, PLAA, LMNB1, RTCA, LMAN2, CANX, ARRB1, SHPK, TSC22D4, RAB3GAP1, CALD1, C9, DSG1, RPS20, ADPRS, PPP2R5D, YBX3, PSMD9, SMC4, WIPI2, PSMA4, CDK2, SH3BGRL3, EIF4B, LANCL2, ESYT1, UBA3, CMPK1, ACTR2, UBAC1, ASTE1, ASL, C1QB, TMSB4X, NT5C, RETN, FAN1, SRI, CTSG, BPI, HSPA1A, GRHPR, IPO9, AKAP19, CLNS1A, LDHB, UBE2M, AKNA, CPPED1, FH, ACP1, TPM2, CCDC158, VAPA, DIAPH1, PRRC1, ENO1, BROX, HBZ, AP2M1, LZIC, PNMA8A, CARS1, OLFM4, RPL6, MAP3K5, PPL, CMBL, FAS, RAB21, PAFAH1B3, PRPSAP1, ZYX, METTL26, ABCC5, H1-5, SLC4A1, SCFD1, UBE2K, CHMP4B, CLTA, EPRS1, TGM2, RIC8A, ISG20, UBE2V2, VPS25, PRDX3, PRKAR1A, KRT2, PSMD10, ATXN3, ILK, ANXA3, CCT8, RPS14, CCS, AFM, COASY, ANKFY1, ITGB2, CHMP6, HECTD4, EIF2S1, ATP6V1H, DNAJC5, PSMB2, APOL3, DCTN5, TF, RNF123, LIMS1, USP47, APOL1, CD59, VAPB, DIP2B, RUVBL1, AKR7A2, THEM6, MINPP1, PSMA6, KNG1, GRK6, XPO4, CNDP2, APOA2, HAGH, DARS1, DHRS7B, CDV3, ALDOA, HSPB1, SERPING1, ACO1, CHMP2A, XK, MYH10, STIM1, EZR, GOLGA7, CFD, PRDX6, PLIN3, RDH11, SKIC2, PTRHD1, PLPBP, GLOD4, ADD2, AMBP, PPBP, IPO7, AP2B1, CRK, CLU, MDH2, EIF6, RABGGTB, EVI5L, DPCD, SAA4, GSTT1, RHOG, ATP6V0D1, CRLF3, STMN1, PSMD3, SMC2, NSFL1C, DMTN, NPM1, HEBP1, SHMT1, TAOK3, RPL3, TALDO1, ELOC, STRADB, BLVRA, TECTA, ETF1, TLN1, PDCD5, DCUN1D1, GNB4, RPL28, SKP1, MPP1, BRCC3, PRPS2, NAPRT, EIF1AX, FKBP3, PSMA5, CUL3, AP2A2, ITIH4, CFAP58, EEF2, GRIK5, TPI1, TKFC, KRAS, TOGARAM2, PNP, CFI, SLC12A7, IDH1, CSTB, APRT, AK1, SLC30A1, FN3K, CLIC1, SCCPDH, S100A4, DNM2, RFESD, WNK1, A2M, MYL4, PKM, CIB1, SH3BGRL, EIF3J, ANXA5, MIF, TBCEL, FLOT2, SUGT1, SERPINA1, NAXD, ABCE1, CYB5R3, FAM114A2, HNRNPA2B1, ACOT7, HINT1, RRM1, PIP4K2B, TBC1D24, PGM2, F2, HMGN1, CBR1, CCT5, LYZ, SERPINF1, USP7, BMP2K, GSN, TMT1A, ATP2B1, APIP, ALDH16A1, ITGAM, CA1, EIF5, SMC3, PHPT1, NIF3L1, GSTK1, ELANE, RGS10, TXNDC17, CHMP4A, TSN, PFDN1, A1BG, USP14, ATP6V1G1, STOM, CAVIN2, PSMB1, PICALM, RPL30, PTGES3, CFHR1, RTN3, CUL2, WDR77, HADHA, GNG2, SNX5, DNPEP, MCM10, FLNA, RSU1, CIAPIN1, FDPS, DENR, DNAJB1, MPST, RAB7A, ANP32A, PITHD1, B2M, CYRIB, ITGA2B, UBE2O, PARK7, SGTA, FGG, STK24, SEMA5A, RAB35, GSR, QRICH2, CUL1, ACSL4, RANBP1, IGFALS, NAMPT, CA3, PACSIN2, MTHFD1, HUWE1, PDXP, AHSP, PSMD2, BIN2, CALR, PPP2R1A, DDX17, NPL, SPTB, AFDN, DPP3, ESYT2, PSMD5, SLK, VCL, PAFAH1B2, PSMD12, GNA13, GLO1, PSMD13, CD5L, ANXA7, HBS1L, RPIA, TUBB1, C4BPB, CFH, EHD3, FKBP15, RAB14, S100A8, RPS13, HARS1, KPNA4, BASP1, CA2, CSE1L, ATP11C, ATL3, H4C1, ALAD, LMAN1, C7, HSPA8, ICAM4, RALB, HMBS, TPM4, GSS, SRXN1, CLEC3B, NANS, BAG6, RIDA, WDFY1, CNRIP1, TTR, RAB2A, GBE1, YWHAQ, GDI2, AP2S1, ZC3HAV1, PSMA7, PPM1A, PSMA3, TMX1, HBB, OARD1, S100A6, ZZEF1, MAT2A, RPL7, CLTC, PSAT1, LCN2, CD38, FAH, APOH, TTLL12, EML2, COPS5, BLMH, MMP9, PSMA1, AP1B1, ARG1, ABHD14B, ANK1, UBE2L3, PEBP1, HNRNPD, THG1L, ATP6V1D, SERPIND1, FASN, ATP5F1B, PLP2, PSMD11, SEC22B, HNRNPA1, KRT1, ABRACL, PSMC1, PDIA3, MAP2K3, CC2D1A, CUL5, C6, ADSL, C1R, ART4, HP1BP3, H1-2, EIF4A2, S100P, TPM3, TGFBRAP1, SYK, TUFM, ENO2, NAA50, SPTBN1, WDR81, ATP6V1E1, RAB10, PADI4, PGLS, F11R, SLC12A6, USP9X, KLKB1, YWHAE, INPP5D, HGS, TMCC2, DNAJC13, PARVB, CDC37, DLG1, CWC27, C9orf40, CIAO1, BNIP1, GPR142, APOBR, HSP90AA1, F13A1, NACA, HDGF, PSMD7, CAPZA1, PPP5C, GABARAP, PSME2, C3, HSPA4, C4BPA, PPA1, SND1, TAGLN2, DCAF11, BRSK1, GUK1, GP5, RAN, GC, NUTF2, GLRX, CSNK1A1, ROCK2, HNRNPH3, VCP, KIF5B, ANXA1, GPI, XPO1, MAPK1, GNG5, PDIA4, GMPR2, MYO18B, HSPA1L, GNB2, GSTM3, GCLC, LRRC57, S100A12, NAP1L4, GAPVD1, FN1, CDC42, WDR91, NUDCD2, DES, APOC3, COPS2, CPNE1, MMP8, PSMB4, STXBP3, LXN, FCN1, NAALADL1, S100A11, RANGAP1, PROS1, YWHAH, CD2AP, GOT1, EIF3B, PLG, ESD, HADHB, PPME1, RAB6B, PFKP, STIP1, HEBP2, CAND1, HSP90B1, PPP2R1B, LRRC20, RAP1A, H1-0, CUL4A, CARM1, SERPINF2, NUP214, USP24, GCA, FAF1, MTAP, LRG1, SPAG17, DDB1, SELENOO, PSMC3, PLSCR4, PDAP1, PFAS, TATDN1, GALT, RPN1, UGP2, EEFSEC, PITPNB, UCHL3, EIF2S2, TNS1, ARHGDIB, NAPA, AMPD3, PCBD2, PRTN3, RPS2, RILP, PGD, CYB5A, EIF4A1, UBXN1, DNAJA4, HDDC3, SFT2D2, APOB, EIF4G1, PI4K2A, MYL3, OPTN, TPP2, DCXR, C1QC, RAP1B, G3BP1, CD44, FANCA, ZW10, ASAP1, COPS4, PPP6R1, VAT1, RNH1, HSPH1, KCMF1, EPB42, MVD, FSCN1, FGA, HNRNPA3, MRI1, ABHD16A, MPO, GMPPB, GSTO1, GLIPR2, NAP1L1, ARF6, OXSR1

Column: mmc3.xlsx-Fig2B_Herit_Day14_Rho_-0_3-Molecule_ID
Caption: Multimedia component 3
Genes (33): CAPN5, PSMA2, EIF4A1, COPS3, UBE2O, FASN, COASY, OXSR1, GPX4, LASP1, CD59, CA2, IPO5, ACAT2, LZIC, RHOA, ESD, CA1, DNM2, GAPVD1, GLRX3, ADSL, TUBB4B, MDH1, CAT, RANGAP1, CRLF3, TXNRD1, WNK1, YWHAQ, CFL1, DEFA3, PARK7
